Paper: PMC11731188
Source: Rummagene, which extracts columns of genes from supplementary tables. Genes are given as human symbols even where the study used another organism, and not in the table's order.

Column: mmc3.pdf-0-EBF1
Genes (21): ELF4, ETV1, EWSR1, FLI1, FOXJ2, FOXP2, IRF2, KLF10, POU2F2, RREB1, STAT1, STAT3, STAT4, STAT5A, STAT5B, STAT6, TP53, ZBTB26, ZEB1, ZKSCAN5, ZNF384

Column: mmc4.xls-Supplementary_Table_1-Unnamed_1; mmc4.xls-Supplementary_Table_2-Unnamed_3; mmc4.xls-Supplementary_Table_2-Unnamed_12
Genes (8): CCR1, CCR2, CCR3, CCR5, CCR9, CCRL2, CXCR6, XCR1
